Paper: PMC5138625
Source: Rummagene, which extracts columns of genes from supplementary tables. Genes are given as human symbols even where the study used another organism, and not in the table's order.

Column: srep38333-s7.xls-TCONS_00166370-Unnamed_1
Caption: Supplementary Dataset 6
Genes (256): ZNF292 AGGF1 SLC41A3 TCEAL7 PIF1 MYO1B DDIT4L ZBTB11 CCDC47 PDK2 GRIA3 ZNF32 CUBN MTBP MICU1 ALCAM DOCK9 TMX3 BFSP2 BNIP5 HUWE1 CDH22 ZBTB48 E2F5 GCC2 DAXX EXD2 ZNF451 BRSK1 PNPLA8 CPT1A PKN2 MOV10L1 FNBP1 CSPG5 DSP IL25 ODR4 IKZF2 SGSM2 ITPRIP SYT6 RIF1 BGN ERCC4 GTF3C3 DENND4A MARCHF3 DOP1B KIAA1549 SUPT20H THBS3 ARFGAP3 EYA2 KDELR1 GALNT11 ADK PTAR1 HROB ADGRG6 SRBD1 ELMOD2 NOVA2 ARFGEF2 MCM2 INSYN1 HINFP SPC25 KIF21A POLR2K PASD1 ING4 CDHR5 SLC9A6 MAG E2F6 NGFR GABRA5 FEZF1 PFDN1 BCR SLC39A9 CDC7 ARHGAP25 SNAPC1 RBM19 FBXO2 GDAP2 ATP13A1 TRIP11 AEBP2 ITGB7 PRDM4 MDC1 RIPOR1 ST3GAL1 MAK COPS8 WDR3 PRPF6 APBB2 UBXN8 TOMM70 RRP9 PPP1R12B OAT GPATCH11 PODXL UTP6 NCF2 TTC7A MLF1 IL6R NPTX2 ZNF197 MYOM1 WNT3A ARID5A MAGI1 SLC9A5 DCTN5 OSBP ETV2 CELF4 PDPK1 CCDC60 MLLT1 TBC1D8B ANO6 MAPK9 B4GALNT1 HBS1L ATG13 TOR4A BPIFA3 ACOX3 RGS10 RASGRF2 CLEC19A MAN1A1 PRICKLE2 SUPV3L1 ANXA7 AMHR2 OPA1 XPR1 CD109 CCND1 SNRNP35 SMYD5 PCYT1A CRIM1 EEIG2 ERICH1 AFTPH NDUFB3 SALL3 FAF2 CTNNA2 GPATCH2L LINGO1 VPS53 ANKRD40 NRXN2 DCAF7 RAB39A GOSR1 MARCO SEZ6L PSMC3 SCNN1A ITPKC HDLBP FOXA2 GPATCH1 NDUFAF5 LMNB2 OCRL ATG16L2 PPP1R16B HS3ST5 NAA25 NKTR ISCA1 SLC25A48 PRRX2 ZFPL1 TMEM178B ATOSB MTO1 LONRF3 SHPRH KRABD4 TAGLN DOCK8 LIN28A SHF MATN3 SYTL5 PLPP3 GEMIN6 ATOH1 GGA2 DDX60 R3HCC1L LRRC73 EYA3 ENTPD7 SERPINE3 WSCD1 ADCY4 WDR91 DNAJC18 CYFIP2 ARID3B ATP5MJ CD99L2 SPAG4 OTOP1 KREMEN1 LUC7L3 LRP11 CACNG6 ESRRG ZSCAN20 CALHM1 XPOT LAYN EXOG CFAP20 GAK TRAPPC9 ADAD1 LAS1L CLCN6 MORF4L1 C16orf95 MECP2 GALNT16 IDO1 ZDHHC14 ZNF75D CDC42BPB ZNF576 SCAMP5 MIP PLCB3 STOM CLIP4 VPS39 SMARCAD1 ACSM3 DISP2 POP5 NPR1 SERTAD4

Column: srep38333-s7.xls-TCONS_00020255-Unnamed_1
Caption: Supplementary Dataset 6
Genes (260): FOXA2 SERPINE3 SPC25 NPR1 AFTPH PRPF6 WDR91 CALHM1 THBS3 MORF4L1 SMYD5 PLPP3 PSMC3 MYO1B ZFPL1 GCC2 SYTL5 ITPKC TOR4A BPIFA3 CCDC47 POLR2K CCDC60 MAGI1 RAB39A LUC7L3 RGS10 PDPK1 ADK ISCA1 TOMM70 SLC41A3 MYOM1 CPT1A SLC25A48 ITPRIP CSPG5 GALNT11 PFDN1 R3HCC1L ANKRD40 NKTR LAYN GPATCH1 ZNF32 DOCK9 SCAMP5 KREMEN1 AMHR2 NPTX2 GDAP2 DSP PKN2 SHF IDO1 XPR1 SUPV3L1 LMNB2 ZNF451 MLLT1 NUF2 EYA3 SLC9A5 MAN1A1 EEIG2 FEZF1 RIF1 XPOT ST3GAL1 FNBP1 B4GALNT1 DCTN5 GPATCH2L DDX60 UTP6 CCNQ MAG ALCAM KRABD4 MATN3 SERTAD4 RBM19 DNAJC18 EYA2 PPP1R16B BGN OPA1 SNAPC1 ACSM3 NAA25 DOCK8 WDR3 ITGB7 DOP1B ADCY4 ATOSB ZBTB48 TTC7A GPATCH11 NDUFAF5 TRIP11 MARCHF3 PIF1 RRP9 MCM2 ERCC4 GGA2 TBC1D8B ZBTB11 HDLBP SUPT20H MICU1 PTAR1 SMARCAD1 NCF2 COPS8 SPAG4 CDC42BPB GEMIN6 GTF3C3 CDC7 WSCD1 SLC9A6 E2F6 APBB2 SLC39A9 BRSK1 SEZ6L ARFGAP3 KDELR1 PDK2 WNT3A ZNF292 CLEC19A CFAP20 NOVA2 INSYN1 CYFIP2 GABRA5 ADGRG6 GALNT16 UBXN8 SALL3 ATOH1 MLF1 OSBP CCND1 IL6R PPP1R12B ELMOD2 ZDHHC14 BCR ESRRG TRAPPC9 CD109 TMEM178B ANO6 ADAD1 CD99L2 CRIM1 CUBN CDHR5 DENND4A MDC1 ATP5MJ AGGF1 BFSP2 IKZF2 IL25 AEBP2 EXD2 GAK DAXX VPS53 DISP2 ARID5A SRBD1 DDIT4L E2F5 ZNF576 VPS39 ZNF197 SCNN1A ATG13 FAF2 LAS1L OAT ODR4 ATG16L2 EXOG KIAA1549 PRRX2 NGFR MOV10L1 MAK MARCO ING4 CTNNA2 C16orf95 SGSM2 FBXO2 TMX3 ZNF75D GOSR1 PASD1 HS3ST5 PNPLA8 MTO1 HBS1L DCAF7 TAGLN ERICH1 HUWE1 KIF21A HROB ZSCAN20 ACOX3 CDH22 ARFGEF2 LONRF3 RAB11FIP1 OCRL ATP13A1 MAPK9 POP5 TCEAL7 LRP11 ARHGAP25 NDUFB3 LRRC73 SHPRH MECP2 CLCN6 LIN28A NRXN2 ENTPD7 SNRNP35 ETV2 CLIP4 MTBP BNIP5 PRDM4 GAB3 CELF4 ARID3B HINFP SYT6 GRIA3 OTOP1 MIP RIPOR1 STOM PODXL ANXA7 PCYT1A PRICKLE2 RASGRF2 CACNG6 PLCB3 LINGO1
